Paper: PMC13653586
Gene lists read by software from the paper's tables and supplementary files (Rummagene). Names were converted to human gene symbols, whatever the organism studied; row order is not kept.

Column: ANIE-65-e2882594-s001.pdf-2-Unnamed_4
Genes (14): FAU, HTR1E, RPS16, RPS17, RPS19, RPS20, RPS21, RPS23, RPS24, RPS25, RPS26, RPS27, RPS28, RPS29
